Paper: PMC9691996
Gene lists read by software from the paper's tables and supplementary files (Rummagene). Names were converted to human gene symbols, whatever the organism studied; row order is not kept.

Column: DataSheet_2.xls-Open_targets-chordoma-symbol
Caption: potential therapeutic targets corresponding to differentially methylated sites were found in chordoma patients ( **Supplementary Table S2**)  Relationship between potential drugs with chordomas (the Open Targets platform)  Click here for additional data file
Genes (45): AKT1 AR BGLAP BIRC7 CALD1 CASP8 CCL3 CD274 CDH17 CHGA CLEC11A CPVL CSF3R CSPG4 CTLA4 DDR1 EGF ESR1 EXT1 FAS FYN GFAP HDAC9 HIC1 IGF2 IL17A KAT2A KRT1 KRT15 KRT18 KRT19 KRT8 LGALS3 LIF NGF PBK PIK3CG PON3 RUNX3 SATB2 SIRPA TFRC TKTL1 TNF VEGFA
